Paper: PMC12246795
Gene lists read by software from the paper's tables and supplementary files (Rummagene). Names were converted to human gene symbols, whatever the organism studied; row order is not kept.

Column: CAM4-14-e71007.nxml-TABLE_2-Benign_endometrial_tissue_serial_no
Genes (8): C12orf57, C2, C3, C4A, C5, C6, C7, C9
